Paper: PMC12479329
Source: Rummagene, which extracts columns of genes from supplementary tables. Genes are given as human symbols even where the study used another organism, and not in the table's order.

Column: Table1.csv--Symbol
Genes (507): KMT2A SNRPD1 BORA ELANE SYNJ1 ELAPOR1 EVI5 LAMP3 KIR3DL1 MSR1 CHGB H1-2 KIR2DS2 NCR1 WDHD1 REPS1 CD72 HDC PTGDR2 CTLA4 DGKI GNLY FOXJ1 ATF2 LAIR2 MS4A1 TPM1 DDX17 SPIB LRBA KIR2DL3 GNG7 FABP4 GDPD5 GZMB GNA11 VASH1 BCL11A KLRF1 SLC25A37 MRTFB MRC2 CDC5L RAI14 NAP1L4 FLT3LG CEP68 KCNH2 CD2 NFIB ARHGAP8 CD93 CCL13 CYP4F3 CD96 FCRL2 ALPL ADGRE1 SCARB2 BLNK MPO CD163 TPSB2 FBLN1 S100A3 MYLK DOK5 OSBPL10 FGF18 EZR CD84 PHEX BMP7 MYO15B LTA TLE5 CXCR2 OAS3 SLC18A2 PTGDS ZNF609 SLC15A2 TBC1D5 SLC7A6 BCL11B KIR3DS1 CCR2 TCTN2 ASPSCR1 CCND1 APOE TNFRSF17 SH3TC1 TKTL1 STK39 EGFL6 SIRPG B3GAT1 PTGS1 ADCYAP1 MB VWA5A F13A1 CDC25C GZMM IL3RA INHBB RCOR3 NEFL NFATC3 MLPH MADD FZD2 BTG3 LAMA4 FYB1 SYNGR3 ST8SIA1 SLC39A14 APBB2 PTPN13 GM2A LILRB2 LRP8 PPFIBP2 GOLGA8A ZEB1 ADH1B PASK CHIT1 SCN3A CD70 C1R ZBTB32 ACACB BCAT1 ANP32B PMEPA1 PDPN KIT CCR9 LCK CRISPLD2 ICA1 IGFBP5 NEIL3 CD3D CENPF LTK CTNS KLK6 DDX50 TMC6 IL22 AGR2 PMCH GSTT1 CSF3R DNASE2B EBI3 HAUS3 ANK1 IL21R TRIM29 SLC1A5 FUT5 CTSG KRT20 SLC27A5 TBCC MMP12 NTSR1 FRYL FN1 LIMA1 SRSF7 RGS5 BIRC5 FZR1 ZBTB16 CD28 THADA ABCC4 POLR2J2 STRA6 TSHR PHC3 S1PR5 CXCR6 ATP9A ME1 FPR1 ZNF528 NUDT9 PPARG MAOB GSTA4 IFT38 IFNG SPARCL1 CYBB WASL NPR1 TAGLN CD209 CCL17 KCNJ15 S100A12 ABCB4 CD38 BATF CAV1 TGIF1 HEY1 BST1 SH2D1A GPC4 CLEC5A ATG7 DUSP5 QRSL1 RPP38 PF4 CREBZF CPA3 HSD11B1 DCN PTGIS BACH2 CD1A GATA3 MS4A4A SIAH1 SLC6A8 CXCR5 CDC14A CD19 FOXP3 DHFR CLC AHI1 NR0B1 XCL1 KAT6A GADD45A CDC7 PLPP3 CDKN2AIP PPP1R2 FPR2 IL12RB2 KCNK5 GATA2 CAMLG KLF9 UBE2L3 HELLS PRX VAMP2 FEZ1 ITGB4 ADARB1 PDLIM4 RRAD HPGD SLC24A3 LDLRAD4 GALC PRF1 RPA1 BLVRB BMP4 TSC22D3 TEAD4 HLA-DOB BCL2 KLF12 THBS4 PCOLCE2 MS4A6A SRSF10 TACSTD2 CYSLTR2 HS3ST2 ABT1 AQP3 CALB2 VEGFC GZMH TIMM8A CCL1 CDH5 DCSTAMP KIR3DL3 TRAT1 LRRN3 TRAPPC9 TRMO CALD1 COL3A1 THUMPD1 RNASE2 PLA2G6 ZNF747 BST2 MEFV DTNB PRG2 SLC22A4 MGP ZFP36L2 ASF1A DNAJB1 MEF2C PCNX1 RORC MS4A2 MARCO H4C12 PSMD4 CCR3 CR2 GTF3C1 APOD KLRD1 HNRNPH1 CDK5R1 F12 MCM3AP ABHD2 POMT1 PPP2R5C ACTG2 CD1E DUSP4 HRH4 CD6 TRAF3IP3 TINAGL1 RBM3 FAM111A KLRB1 SCG2 IL5RA PRR5 TRA SMAD2 CEACAM8 ANOS1 FLI1 SCG5 MAF TXK CXCL13 MICAL3 MFAP2 FCGR3B PREP THBS1 ATM FCAR CMA1 CASP8 HES1 DOCK9 CXCL5 LMAN2L HPSE CD101 SMPD3 ITM2A GNG12 MUC3B USP9Y FGF3 RUNX3 TSPAN8 ADCY1 RAP1GAP IGL KIR2DS5 TRD SLC25A12 CEACAM5 CD1C COCH SYT17 RHOD ZNF764 ZNF91 ALDH1B1 CSF2 CAT IL26 MYO7A BLK MICAL2 TECPR2 CD8A TAL1 LDB3 CDK16 APOL3 NKG7 COLEC12 MPPED1 KIR2DS1 RPP25 COL8A2 SGCB MAPRE3 CSF1R SULT1C2 RORA FXYD3 FKBP4 MAGEH1 CEACAM3 LRFN4 G0S2 ABCG2 PRKCQ TBCD PNOC PHF10 KRT5 MYO6 CH25H EMP1 CTSW HEPH SIGIRR PPM1H CD160 CD1B DEFA5 MAP3K1 CDH17 SLC16A7 SIGLEC6 CHI3L1 CD3E NCALD ZNF22 NFATC4 CCL7 KRT13 PVALB APBA2 CLEC10A CD3G SLC7A8 TMEM259 STX16 EWSR1 CCL4 S100A2 SGMS1 KBTBD11 IL17RA CHI3L2 SIGLEC5 LIME1 IGFBP7 CCL22 JAG2 VSNL1 GLDC GUCA1A DPP4 SEC24C EEF1A2 RRP12 BAMBI PDCD1 TIPARP DHRS2 TPSAB1 LGALS4 NUP107 MYH11 ZNF205 CTSK SF1 CYLD RBP1 TBXA2R FDX1 IDO1 SMAD1 HBEGF AKT3 ICOS SKAP1 DUSP2 IL17A TCL1A MGAM PCM1 TNFRSF10C MME GZMA TOX DYSF SLC30A5 LEPROTL1 SLC7A10

Column: Table1.csv--Gene_Symbol
Genes (514): ZNF609 ADH1B MEF2C MS4A2 MICAL3 FOXP3 VSNL1 BMP7 DOK5 FZR1 CD93 FYB1 ABHD2 KIR3DS1 FOXJ1 RGS5 CCL7 F13A1 PRG2 AGR2 ASF1A FCRL2 BCL11B TNFRSF17 TRAPPC9 ALDH1B1 IFT38 EMP1 NFIB CXCR2 MYO7A MB THBS4 SMAD1 CDH5 CHI3L1 PPFIBP2 THUMPD1 BCL2 LRFN4 GATA3 CD163 MS4A4A DCN CTSW CDC14A CD209 CLC BACH2 KLRD1 CALD1 SLC18A2 HPSE KIR2DS2 KLRB1 SCN3A ATF2 PTGIS KCNJ15 THADA PF4 SCG2 BAMBI PTGDS RORC S100A3 TEAD4 HNRNPH1 AHI1 KANK2 NUP107 SLC1A5 CDK16 VEGFC TRAT1 DGKI TOX S100A12 ICOS MYO6 CD1E MS4A6A CEACAM8 RPA1 LMAN2L SGMS1 LRBA KIR3DL3 CD84 CXCL13 CDC5L CYP4F3 PSMD4 GALC IL26 GSTA4 MARCO TTC38 CLEC10A S100A2 MCM3AP SGCB CEACAM5 HES1 RBP1 GUCA1A PDCD1 ADGRE1 KLF12 LILRB2 CDH17 CCL13 CXCR5 PMCH DUSP4 KLRF1 IGFBP7 NEIL3 CD3G C1R CDC25C CXCR6 CHI3L2 KBTBD11 TCTN2 KIR2DS4 NCOR2 TSHR SH2D1A RNASE2 MAF WDHD1 CEP68 MS4A1 GNLY CR2 NUDT9 CDK5R1 TPSAB1 SLC15A2 GZMH CMA1 VASH1 H1-2 SYNJ1 SEC24C BMP4 NKG7 CCR9 GLB1L2 STRA6 SRSF10 NMT2 LTK VWA5A F12 LPCAT4 EVI5 DDX17 SLC27A5 TBCD GOLGA8A SMAD2 NTSR1 CAMLG CTNS SLC7A10 KCNK5 TRAF3IP3 EZR CDKN2AIP KRT20 IL17RA PPP2R5C AQP3 CCR3 HELLS CD1B LAIR2 PVALB GZMB CALB2 TPM1 CTLA4 BCAT1 POMT1 YME1L1 ABCG2 LDLRAD4 CCND1 SF1 CYLD ANP32B GM2A TSPAN8 CD2 THBS1 GNA11 HRH4 APOD MAPRE3 NEFL SIRPG DUSP2 CHGB PMEPA1 NCR1 KAT6A SLC39A14 PDPN RBM3 ZBTB32 RUNX3 CH25H FXYD3 HPGD MADD HS3ST2 G0S2 HEPH CXCR1 PASK TBCC HDC WASL MYLK ATM LTA BATF IL21R ABCC4 PCOLCE2 CCL1 HSD11B1 PTPN13 RAI14 CD3D CSF1R CD72 FGF18 ME1 CD70 SLC25A37 CXCL5 GNG7 EGFL6 KMT2A SH3TC1 NES COL3A1 TIPARP DOCK9 NFATC4 GNAS LGALS4 STK39 DHFR CD38 MFAP2 PLPP3 SPARCL1 MMP12 ELANE KRT5 IGFBP5 CCL4 SLC6A8 LAMA4 GPC4 BLNK ANOS1 FLT3LG ANK1 SYNGR3 FBLN1 IFNG SIAH1 DEFA5 SPDYE2 CSF3R MRC2 APBB2 ZNF205 MYO15B MICAL2 ZNF91 SLC7A6 GATA2 SLC25A12 SIGIRR IL17A PPP1R2 RORA CENPF CD6 CCL22 BST2 TNFRSF10C APBA2 SKAP1 LRRN3 LIME1 MAP3K1 ADCY1 NFATC3 KRT13 BLK B3GAT1 TCL1A UBE2L3 NPR1 SYT17 INHBB ZNF22 SLC30A5 CCR2 APOE TGIF1 ALPL GTF3C1 GZMA FKBP4 NAP1L4 TKTL1 ADARB1 CLEC5A GSTT1 TLE5 CD160 PCNX1 ACTG2 ASPSCR1 PDLIM4 FDX1 CD19 ITGB4 TBC1D5 HAUS3 MUC3B HEY1 CD28 RHOD DUSP5 FGF3 CEACAM3 DNASE2B MRTFB LAMP3 LEPROTL1 KIR2DL3 RRP12 PPM1H KLK6 FUT5 SMPD3 TSC22D3 TAL1 TBXA2R AKT3 PHC3 LCK IL3RA APOL3 H4C11 KLF9 EBI3 SNRPD1 RPP25 TMEM259 MAOB ZNF528 TIMM8A CD1A TPSB2 CYBB CD1C RAP1GAP CREBZF SLC22A4 BCL11A PRF1 MAGEH1 FEZ1 BIRC5 COLEC12 OSBPL10 TMC6 IL22 PCM1 IL12RB2 COL8A2 KCNH2 FLI1 MSR1 BST1 CD8A PHEX HLA-DOB SULT1C2 CTSG SPIB REPS1 TRIM29 SIK1 ZFP36L2 TECPR2 NCALD RCOR3 HPGDS ST8SIA1 PTGDR2 IL5RA FCGR3B PHF10 BTG3 TINAGL1 KIT MPPED1 GADD45A CAV1 PDXK LIMA1 DDX50 TRPV6 ABCB4 DNAJB1 DHRS2 ZBTB16 CTSK GNG12 RRAD DYSF SRSF7 NR0B1 STX16 CSF2 VAMP2 CD96 ATP9A SLC16A7 GLDC ATG7 TXK ICA1 SCARB2 FAM111A MME SIGLEC5 CYSLTR2 CHIT1 OAS3 PRX MPO DPP4 IDO1 PRR5 CRISPLD2 MYH11 PTGS1 PNOC SLC7A8 FABP4 USP9Y TRMO ACACB MEFV MGP CPPED1 ZNF747 GDPD5 EEF1A2 CPA3 CD101 TACSTD2 FCAR BORA JAG2 SLC24A3 ELAPOR1 HBEGF QRSL1 TAGLN MGAM MLPH DCSTAMP FN1 LDB3 SIGLEC6 PREP FPR2 GZMM COCH PLA2G6 ABT1 LRP8 ITM2A S1PR5 CASP8 KIR3DL1 FRYL CDC7 ZNF764 ADCYAP1 PRKCQ FZD2 CAT BLVRB SCG5 PPARG KIR2DS5 CD3E XCL1 FPR1 CCL17

Column: Table2.csv--Unnamed_0
Genes (89): PKM MDH1 ALDOA PFKFB4 TPR HK2 ENO1 NUP88 HK3 NUP107 PFKFB2 NUP35 GCKR ENO2 NDC1 PPP2CA SLC25A12 NUP210 NUP43 NUP93 PRKACG GAPDH NUP188 SLC25A13 GNPDA1 PFKFB1 NUP62 NUP58 POM121C HK1 PC RANBP2 G6PC2 PFKFB3 PCK2 NUP50 PPP2CB NUP98 NUP153 GAPDHS SLC37A2 PGAM1 GNPDA2 PFKM TPI1 ADPGK BPGM POM121 RAE1 NUP155 G6PC3 NUP54 NUP160 AAAS NUP37 GCK PGK1 SLC37A1 NUP85 PPP2R5D SEH1L FBP2 MDH2 PFKL NUP133 ALDOC ALDOB SLC25A1 PRKACA PKLR GOT2 PCK1 PPP2R1B SLC25A10 SEC13 PRKACB NUP205 PGP NUP214 PFKP SLC25A11 FBP1 ENO3 PGK2 GPI PPP2R1A GOT1 SLC37A4 PGM2L1

Column: Table3.xls-Sheet1-features
Genes (7): FBP1 NUP85 ADPGK NUP93 SLC25A13 HK3 AAAS
